Paper: PMC5103422
Gene lists read by software from the paper's tables and supplementary files (Rummagene). Names were converted to human gene symbols, whatever the organism studied; row order is not kept.

Column: 12891_2016_1320_MOESM1_ESM.xls-Sheet1-Gene
Genes (8): AP5S1, CDC5L, CNTNAP5, FAM47C, NOTCH4, PWWP3B, SLC24A1, SPEF2
